Source: Rummagene, which extracts columns of genes from supplementary tables. Genes are given as human symbols even where the study used another organism, and not in the table's order.

Genes (7): CCND1, COMT, MMP12, MMP7, MMP8, TGFB1, VEGFA
Column: v1.xml-Table_2-Gene

Paper: PMC3810152
